Paper: PMC7315845
Source: Rummagene, which extracts columns of genes from supplementary tables. Genes are given as human symbols even where the study used another organism, and not in the table's order.

Column: v1.xml-Table_1-Name
Genes (5): PLIN4 PLIN2 PLIN3 PLIN1 PLIN5
